Paper: PMC4792796
Source: Rummagene, which extracts columns of genes from supplementary tables. Genes are given as human symbols even where the study used another organism, and not in the table's order.

Column: nihms718689.nxml--Gene_symbol
Caption: of 1 unique peptide, 47 proteins were significantly upregulated following MLN4924 treatment (P< 0.05, **Table 1**)  Proteins significantly elevated by MLN4924 treatment in MV4-11 AML cellsWSB1HMOX1GLULLOC1005080CDKN1BMRFAP1NQO1MORF4L2ESCO2GSRMLXGCLMWEE1CLSPNCCPG1APPBP2MORF4L1SLBPRRM2DNAJB4NUSAP1NCF2SHKBP1CLNS1ANAA30KIAA0101TK1F5SPIN4CHD3KCTD9SKA3ETNK1TXNRD1GMNNCDT1C3orf37KEAP1BRD2HSBP1DIAPH3HNRNPRDNA2TACC3UFD1LWRNIP1ATAD2
Genes (46): APPBP2, ATAD2, BRD2, CCPG1, CDKN1B, CDT1, CHD3, CLNS1A, CLSPN, DIAPH3, DNA2, DNAJB4, ESCO2, ETNK1, F5, GCLM, GLUL, GMNN, GSR, HMCES, HMOX1, HNRNPR, HSBP1, KCTD9, KEAP1, MLX, MORF4L1, MORF4L2, MRFAP1, NAA30, NCF2, NQO1, NUSAP1, PCLAF, RRM2, SHKBP1, SKA3, SLBP, SPIN4, TACC3, TK1, TXNRD1, UFD1, WEE1, WRNIP1, WSB1

Column: NIHMS718689-supplement-5.docx-0-Gene_Symbol
Genes (27): DDX1, DDX10, DDX17, DDX18, DDX19B, DDX20, DDX21, DDX23, DDX24, DDX27, DDX39A, DDX39B, DDX3X, DDX3Y, DDX41, DDX42, DDX46, DDX47, DDX5, DDX50, DDX51, DDX52, DDX54, DDX55, DDX56, DDX59, DDX6

Column: NIHMS718689-supplement-4.docx-0-Gene_Symbol_Target
Genes (16): APPBP2, BRD2, CCPG1, CDKN1B, CHD3, CLSPN, DNAJB4, ESCO2, HMOX1, MLX, NCF2, NQO1, NUSAP1, RRM2, WEE1, WSB1
